Paper: PMC4751136
Source: Rummagene, which extracts columns of genes from supplementary tables. Genes are given as human symbols even where the study used another organism, and not in the table's order.

Column: jvms-78-149.nxml--Gene
Caption: by Q-PCR. Amplification of target genes was performed with the specific primers listed in **Table 1**  Primer sequences used in quantitative PCR analysisOCT4NANOGSOX9GLUT1CDX2EOMES
Genes (6): CDX2 EOMES NANOG POU5F1 SLC2A1 SOX9
